Gene lists read by software from the paper's tables and supplementary files (Rummagene). Names were converted to human gene symbols, whatever the organism studied; row order is not kept.

Genes (14): CALR, ATM, APC, BCOR, AKT2, AKT1, AKT3, ATRX, BCR, BCL2, CBFB, ANKRD26, CBL, ASXL1
Column: CTI2-14-e70042-s001.docx-0-ABL1

Genes (14): EP300, CUX1, ERG, CEBPA, ETV6, EZH2, CSF3R, DDX41, FIP1L1, EWSR1, CSF1R, FLT3, DNMT3A, FGFR1
Column: CTI2-14-e70042-s001.docx-0-CDKN2A

Genes (14): IDH1, KMT2A, GATA2, GATA3, KDM2B, KDM5A, HRAS, JAK1, JAK3, KDM6A, IKZF1, JAK2, IDH2, KIT
Column: CTI2-14-e70042-s001.docx-0-GATA1

Genes (14): MSH2, PDGFRB, MET, NSD1, KRAS, MYC, MYH11, NF1, NRAS, MTOR, NPM1, NUP98, MPL, PDGFRA
Column: CTI2-14-e70042-s001.docx-0-KMT2D

Genes (14): SF3B1, RB1, PML, PTCH1, PTEN, RUNX1, RAD21, RUNX1T1, RARA, PRDM1, SETBP1, PTPN11, SMC1A, PIK3CA
Column: CTI2-14-e70042-s001.docx-0-PHF6

Genes (14): XPO1, WT1, U2AF1, STAT6, ZRSR2, STAT5A, SMO, SRSF2, SRC, STAT5B, TET2, STAG2, STAT3, TP53
Column: CTI2-14-e70042-s001.docx-0-SMC3

Genes (41): JAK2, EZH2, STAG2, PHF6, NPM1, BCORL1, EP300, EPPK1, BCOR, SF3B1, CROCC, NRAS, CSF3R, SMC3, KIT, ZBTB7A, ASXL2, FLT3, SMC1A, ZRSR2, SRSF2, DNMT3A, IDH2, JAK3, CEBPA, TP53, GATA2, PTPN11, MUC16, RUNX1, IDH1, NF1, CBL, KRAS, TET2, MECOM, ASXL1, U2AF1, RAD21, JAK1, ETV6
Column: CTI2-14-e70042-s001.docx-2-Variable

Paper: PMC12221812
